Gene lists read by software from the paper's tables and supplementary files (Rummagene). Names were converted to human gene symbols, whatever the organism studied; row order is not kept.

Genes (385): MTMR4, ODAD1, TCF25, TYW1B, ACAP2, H2AZ2, OSBPL1A, ANKRD13D, NFXL1, CCDC9, STARD9, LNPEP, MAZ, NDRG2, YWHAG, ATP2B4, XPO1, ZNF48, SH2B3, RPS6KA1, PRKCSH, EEPD1, FADS1, RCAN1, TP53I3, SORBS1, GATAD2A, SHOC2, ZFYVE21, RAB8A, CHAMP1, ANKHD1-EIF4EBP3, EIF4B, TSN, MICALL2, ZBTB14, PMM1, SSBP2, TEDC1, PCNA, TOM1L2, MXD1, ZBED4, KMT2A, NMT2, TBC1D10B, ARRB2, PLEKHO2, MYO9A, SIN3A, AHCYL2, HSPG2, KCTD21, PLEKHG2, ZNF687, CNOT3, NCBP1, RCOR1, ATG2A, CEP131, CLDND2, AKT1S1, MZF1, RBM14-RBM4, PPAT, DCUN1D4, MYORG, PC, SAMD4B, SMIM24, FAM86B2, SERF2, RSU1, LSM5, MBOAT1, ATM, PPP1R35, PABPC1, HHIPL1, ADSS2, UBE2Q1, DNLZ, TPM3, CARM1, IMP3, ATAD2, TRIM24, ARHGAP35, AKAP11, GBE1, STK40, RTN4, WEE1, TTLL12, STRN3, EIF5, ITPR1, HAUS8, UBALD2, RNF38, IFT122, EBAG9, TNRC18, DPY19L3, EPC2, SLC25A28, ARRDC4, QTGAL, JUNB, APLP2, KCNC3, INTS3, PPP1CA, JUP, SLC27A1, CD82, CYB561A3, ANKRD27, NDUFAF3, IBA57, PLK3, RELT, SMARCA4, BCL10, ZNRF2, PPP1R12C, ABCA2, ARID2, RAP1GAP2, SRRM1, ALKBH7, PPP6R1, MEX3B, ELP6, KMT2B, TOB1, STAT3, TFG, FPGS, PIM1, NFYA, CIC, MBD3, TSEN34, NUDT8, TMEM141, TPR, TEF, PHTF2, ZNF706, DNPEP, CCDC12, IRS2, KDM4B, ZNF644, KCTD9, PCF11, CDKN2D, ATP5MC1, STK25, FCHSD2, TFE3, TMEM116, ITGB2, SLAIN2, PPM1B, GATAD2B, PPP2R5A, PPP1R3E, UBP1, TSPOAP1, TENT2, EEF1A1, WBP2, MYADM, EMD, KHSRP, EIF4A1, EARS2, CTNNBIP1, MADD, NFX1, AKT2, ANKRD28, ZNF787, PWWP2A, VPS36, ING1, FNBP4, GALNS, SARAF, CARS2, UBFD1, ZMYM2, ANKRD10, BARD1, C11orf21, CDS2, HNRNPL, RPS6KA5, RPS11, ZSWIM6, CHMP5, CARHSP1, GSK3B, KLHL26, DAZAP1, ACSS2, PPP1CB, PDCL3, MBD6, PANK2, OAZ1, CBLL1, RRAS, SREBF1, NBEAL2, TSPAN17, RAB6A, TPT1, SLC25A25, BAP1, USP5, CBFA2T3, MBTD1, METAP1, ZNF558, SLC17A7, LFNG, CCNK, USP9X, ELL, INTS6, SP4, TMED1, TMEM80, STIP1, P4HB, GRIFIN, ARMC5, IZUMO4, TMEM68, RBPJ, OGA, STMN3, COX8A, FBXO24, NCAPH2, KAT7, ANKRD39, ZBTB11, VMAC, SPAG4, ADAT2, INPP5A, GIN1, MIB2, KMT5C, LARP1B, PRMT1, CASP9, KAT6B, MROH6, KRI1, TMEM87B, UIMC1, G3BP1, TAOK3, AXIN1, CORO1C, OGG1, POLM, DHTKD1, ATP8B3, CYP46A1, NAA35, CARD19, APEH, SH3GLB2, FOSL2, TIPE1, MRPL34, JUND, USP34, H2AC15, TNFAIP1, LARP4B, ZMPSTE24, KLHL27, DESI2, VAMP1, ZBTB7A, SNAPC2, KLF10, COXFA4, SLC33A1, ATOSB, AURKAIP1, MUS81, HSPD1, DGKE, DPP9, TOMM40, SEH1L, RBX1, KAT6A, FOXN2, IFT88, ESYT1, MAT2A, RAB11B, S100PBP, FBRS, CFAP410, ODC1, MYH9, DCAF17, ALKBH5, MAP3K3, S100A13, PA2G4, LARP1, PHRF1, FZR1, FAM193A, NECTIN2, SKIL, ZNF250, RALY, NAA80, TRAPPC3, RUMY3, GGA1, RAB5B, WDR81, RAB1A, YBX1, RANBP9, USP22, CCDC6, DENND3, ZDHHC5, PKNOX1, PHF20, BRAT1, ERLIN2, CAPRIN1, SLC9D1, ESRRA, ABCD1, DGAT1, EEF2KMT, TMED4, MMS19, KPNB1, PGRMC2, GPBP1L1, TMEM18, SPAG7, FLYWCH2, RNGTT, SPRYD7, DYRK1A, SF3B6, HAPSTR1, ZBTB2, LYL1, RRM2B, KLF16, NLK, CDC50A, ST3GAL1, NAB2, ACTMAP, RAP2A, AKAP8L, IFT140, STOM, TXNL4A, SIVA1, TEPSIN, SCAI, FEM1A, CDK13, SP1
Column: 41375_2023_1865_MOESM3_ESM.xlsx-ST6-Unnamed_2
Caption: Among 57**6**  Supplementary Table 6

Paper: PMC10169647
